Paper: PMC6178220
Source: Rummagene, which extracts columns of genes from supplementary tables. Genes are given as human symbols even where the study used another organism, and not in the table's order.

Column: v1.xml-Table_1-Genetic_Cause
Genes (17): ALS2 APP C9orf72 CHCHD10 FUS LRRK2 OPTN PARK7 PINK1 SOD1 SQSTM1 TARDBP TBK1 TREM2 VAPB VCP VPS35
